Source: Rummagene, which extracts columns of genes from supplementary tables. Genes are given as human symbols even where the study used another organism, and not in the table's order.

Genes (36): PMM2, OR2T29, CRYBG2, DCHS1, RRP12, KRTAP2-1, ZNF717, FANCD2, CC2D2B, CRTAC1, IGSF22, GOLGA8K, CFAP299, PCDHB8, ZDHHC11B, KRTAP5-1, CARD14, ADRA2A, DNAH11, PDZD7, SZT2, RADIL, ZNF366, GFI1B, CTBP2, CYB5R1, PMS2, TIGD2, ACSM6, KRT16, SPATA20, ACE, KRTAP10-1, SLC26A9, ATP6V0A2, TBC1D3B
Column: 12881_2019_882_MOESM1_ESM.docx-0-Gene
Caption: instructions. The bioinformatic analysis of the raw data (paired-end reads) has been described previously [**1**]  Table S1. 40 variants have been predicted to be pathogenic. (DOCX 18 kb)

Paper: PMC6727356
